Gene lists read by software from the paper's tables and supplementary files (Rummagene). Names were converted to human gene symbols, whatever the organism studied; row order is not kept.

Genes (6): IRF1, CCDC3, TIRAP, NOS2, KIRREL3, SOCS1
Column: fimmu-16-1614794.nxml-Table_4-Gene_name

Paper: PMC12245680
